Paper: PMC7316814
Source: Rummagene, which extracts columns of genes from supplementary tables. Genes are given as human symbols even where the study used another organism, and not in the table's order.

Column: 41419_2020_2679_MOESM1_ESM.xlsx-TargetScan7-Ortholog_of_target_gene; 41419_2020_2679_MOESM1_ESM.xlsx-Sheet1-miR494_target_gene
Caption: High-temperature requirement-A serine peptidase **1**  Supplementary table 1
Genes (611): ABHD18 ABI2 ACBD4 ACP1 ACTR3 ACTRT3 ACVR1C ADAM10 ADARB2 ADCY5 ADCY6 AFG2A AGFG1 AGO1 AGO3 AGO4 AK5 AKT3 ALG14 ANKRD17 ANKRD50 ANKS1B AP5M1 APC APLN APTX ARFGEF1 ARFGEF3 ARHGAP19 ARHGAP26 ARHGAP36 ARHGAP5 ARHGEF12 ARHGEF17 ARID4B ARPP19 ASXL2 ASXL3 ATF3 ATL3 ATP10A ATP8A2 ATRX ATXN3 AVL9 B3GALT2 BACH1 BBC3 BCAP29 BCKDHB BCKDK BCL2L11 BDNF BEND6 BHLHE40 BLOC1S5 BMAL1 BMPR1A BMPR2 BNC2 BRIP1 BRMS1L BTAF1 C17orf100 C1QTNF7 C1orf122 C1orf87 C3orf62 C8orf44-SGK3 C9 CA5B CACNA1C CACYBP CADM1 CAMK1 CAMK2D CAND1 CAST CAV2 CBLL1 CBS CCDC171 CCDC186 CCND2 CCNT1 CCNT2 CCNY CD3G CDCA2 CDH4 CDK4 CDK6 CDS1 CELF1 CEP41 CEP57L1 CEP76 CFTR CGGBP1 CHD1 CHRNA5 CKS1B CLASP1 CLOCK CLPB CLPTM1L CLUH CNBP CNIH1 CNKSR3 CNOT7 CNR1 COA4 COL8A1 CPT1A CRISPLD1 CSNK1G1 CSRNP3 CTDSP1 CTDSPL2 CTIF CTNNA2 CUL3 CUL4A CWC15 CXCL13 CXCR5 CXXC4 CYFIP2 CYSTM1 DBR1 DBX2 DCAF7 DCBLD2 DCLK1 DCP1B DCP2 DENND6A DHX33 DHX40 DIRAS2 DLD DLGAP1 DMWD DNAJA2 DNAJC30 DNAL1 DPYSL2 DPYSL3 DSCAML1 DSEL DSG2 ECD EIF1 EIF1B EIF3M EIF5 EIF5A2 ELF1 ELF2 ELL ELOVL5 ELP1 EMC2 EMC7 EMSY EN2 ENAH ERLIN2 ERO1B ESRRG EVI5 F11R FAM171B FAM204A FBN1 FBXO11 FBXO34 FBXO9 FGF7 FGFR2 FHOD3 FOXD3 FOXJ2 FOXJ3 FSTL4 FUT8 FYB1 FZD2 G3BP1 G3BP2 GABPB2 GABRA5 GALNT7 GAN GATAD2B GATC GCA GDAP1 GDNF GEMIN8 GGNBP2 GHR GIPC2 GK5 GLI3 GLIS3 GMEB1 GNPNAT1 GOSR1 GPR137C GPR158 GREM2 GRIK2 GRIK3 GRIN2A GRINA GRK3 GRM1 GTF2E1 GTF3C6 GUCY1A2 GULP1 H3-3A H3-3B HAPSTR1 HAS2 HCFC2 HEPHL1 HHIP HIF1A HIVEP1 HMGB3 HMGCS1 HNRNPA3 HOXB5 HS3ST3B1 HSPA12A HSPA13 HTRA1 HTRA3 IARS1 IGDCC4 IGF1 IGF1R IGF2BP1 IKZF3 IL12B IL6ST ILDR1 IMPACT IRAK3 IRS1 ITGA10 ITGB1BP1 ITGB3BP JADE2 JAKMIP2 JUND KCMF1 KCNK1 KCTD10 KCTD14 KDM5B KDM5C KIAA1549 KIF2A KIF5C KIT KLF11 KLF7 KLHL6 KLHL8 KLRC4 KNTC1 KPNA1 KRT85 LAMP5 LANCL2 LCOR LDLRAP1 LEFTY2 LGALSL LIF LMO1 LMOD2 LMOD3 LMX1A LRP1B LRRC4C LRTM2 LUC7L3 LUM LYSMD3 MACC1 MAP2K6 MAPK10 MARCHF7 MAT2A MATCAP2 MBD5 MBTPS2 MCC MCTP1 MDM4 MEGF9 MGA MINDY1 MINDY2 MMD MMGT1 MORF4L2 MOSPD2 MPLKIP MRPL45 MRPS23 MSANTD2 MSL2 MTCL1 MTDH MTF1 MTUS1 MYO10 NAALADL2 NABP1 NADK NCKAP1L NDUFC2-KCTD14 NEGR1 NETO2 NEXMIF NFAT5 NFE2L1 NFIB NFIC NHERF2 NHLH2 NKAP NMNAT2 NNT NOCT NOVA1 NPAS2 NPAS3 NPR3 NR2C1 NR6A1 NRG3 NSD1 NSG2 NUP88 NUTF2 OPCML ORAI3 OSBPL6 OTUD3 OTUD4 P4HA1 P4HA2 PARP16 PAWR PBRM1 PCDH10 PCSK1 PDCL3 PDGFA PDGFRA PEX26 PFDN4 PGK1 PGPEP1L PHF8 PHOX2B PIGM PIP4K2B PITPNB PITX2 PKNOX1 PLA2G12B PLCB1 PLCXD3 PLEKHA2 PLEKHA8 PLEKHH1 PNOC POLR1C POLR3H PPARGC1A PPM1D PPP1R3E PPP2R2B PPWD1 PRDM6 PRICKLE2 PRKAB2 PRMT6 PROS1 PRPF40A PRR14 PRRC2B PRRG1 PSD3 PTCHD1 PTCHD3 PTEN PTPN11 PTPN12 PTPN14 PTPRB PURB PYGO1 PYURF QTMAN RAB2B RAB5A RAB5B RAD23B RAD51D RAD54L2 RALGAPA2 RANBP6 RAP2B RAPH1 RASGRF1 RB1CC1 RBM18 RBM23 RBM39 RBM48 RCAN2 RDH10 RNF152 RNF20 ROCK1 RORA RORB RPP14 RPP30 RPRD1A RPS6KA3 RRM2B RRP8 RSKR RTCB RTF1 RTKN2 RWDD4 RYBP SACK1A SAMD1 SAP18 SAR1B SCARB2 SCD5 SCYL3 SEMA3A SERINC4 SERP1 SETD7 SFPQ SFSWAP SGK3 SHANK3 SHC3 SHOC2 SHROOM3 SHTN1 SIK2 SIPA1L3 SIRT1 SIRT3 SLA2 SLC22A17 SLC25A16 SLC25A40 SLC25A51 SLC26A3 SLC30A4 SLC35F5 SLC35G1 SLC38A2 SLC39A1 SLC46A3 SLC4A4 SLC7A2 SLC9A7 SLIT2 SMAD9 SMARCA5 SMARCE1 SNIP1 SNTB2 SNTN SOCS5 SOCS6 SOX7 SPATS2 SPPL3 SPTSSA SRFBP1 SRP9 SRSF7 SSX2IP STAC2 STAMBPL1 STAU2 STRBP STRIP2 STT3B STXBP6 SUN1 SUV39H2 SVEP1 SYNCRIP SYNE2 SZRD1 SZT2 TACC1 TACC2 TAF4B TANC2 TAOK1 TAOK3 TBC1D4 TBC1D8 TBL1X TCF7L2 TLNRD1 TMEM135 TMEM154 TMEM170A TMEM255A TMEM70 TMX3 TNFRSF9 TNIK TOR1A TOR1AIP1 TRAF3 TRAF3IP2 TRERF1 TRIM44 TRPM3 TRPS1 TSC22D1 TSC22D2 TSHZ2 TSPOAP1 TTC39C TYRO3 UBE2I UBE2K UBN2 UBP1 UBQLN1 UBTD2 UBXN2A UFL1 ULK2 UNC45B UPF2 USB1 USP31 USP47 USP48 VASH2 VCAN VMA22 VPS26B WASL WDR37 WDR45B WDR83OS WNT2B WNT3 WWC2 XIAP XKR4 XKR9 XXYLT1 YAF2 YBX1 YEATS2 YIPF4 YIPF6 YTHDF2 YY1 ZBTB10 ZBTB20 ZBTB43 ZC3H12B ZC3H7A ZDHHC13 ZFHX3 ZFHX4 ZFX ZIC2 ZMAT2 ZNF207 ZNF281 ZNF292 ZNF621 ZNF623 ZNF639 ZNF641 ZNF668 ZNF704 ZNF770 ZNF793 ZRANB3 ZZZ3

Column: 41419_2020_2679_MOESM1_ESM.xlsx-Sheet1-Unnamed_2; 41419_2020_2679_MOESM1_ESM.xlsx-Sheet1-GeneDiffExp
Caption: High-temperature requirement-A serine peptidase **1**  Supplementary table 1
Genes (131): ACP1 ACTR3 ADAM10 AGFG1 AGO4 ARFGEF1 ARHGAP26 ARHGAP5 ARHGEF12 ARHGEF17 ARPP19 ATF3 ATL3 BACH1 BCKDK BHLHE40 CACNA1C CADM1 CAND1 CAV2 CCND2 CCNT1 CCNY CLOCK CPT1A CTDSPL2 CYFIP2 DCAF7 DCP2 DHX33 DPYSL2 DSG2 ELOVL5 ELP1 EMC2 EMC7 EMSY ERLIN2 EVI5 FBN1 FBXO9 FUT8 G3BP2 GATAD2B GLI3 GMEB1 HNRNPA3 HS3ST3B1 HTRA1 IARS1 IGF1R IL6ST IRS1 JUND KDM5B KLHL6 KPNA1 LCOR LGALSL LUM MAT2A MBTPS2 MGA MINDY2 MMGT1 MORF4L2 MOSPD2 MTDH MTUS1 MYO10 NCKAP1L NFE2L1 NFIB NFIC NHERF2 NUTF2 P4HA1 PDGFRA PGK1 PIP4K2B PPWD1 PRKAB2 PROS1 PRRC2B PSD3 PTPN11 PTPN12 PTPN14 PTPRB PURB RAB5B RAD23B RALGAPA2 RANBP6 RAPH1 RPS6KA3 SAP18 SCARB2 SERP1 SETD7 SFSWAP SHANK3 SLC38A2 SLC39A1 SLC7A2 SPTSSA STT3B SUN1 SVEP1 SZRD1 SZT2 TACC1 TACC2 TOR1AIP1 TSC22D1 TSC22D2 UBP1 UBQLN1 UBTD2 VCAN WASL WDR37 WDR45B XIAP XXYLT1 YIPF6 ZBTB43 ZFX ZNF281 ZNF621 ZZZ3

Column: 41419_2020_2679_MOESM1_ESM.xlsx-Sheet1-GeneDiffExpFilter
Caption: High-temperature requirement-A serine peptidase **1**  Supplementary table 1
Genes (10): FBN1 HTRA1 IL6ST MORF4L2 PRRC2B SLC38A2 SLC7A2 SVEP1 TACC2 VCAN
